Paper: PMC7348063
Gene lists read by software from the paper's tables and supplementary files (Rummagene). Names were converted to human gene symbols, whatever the organism studied; row order is not kept.

Column: main.nxml--Unnamed_3
Caption: exact CellMiner selections made to download each form of molecular data is detailed in **Table 1**  Pharmacological versus molecular relationships of directly or causally linked gene-drug pairsGeneeMut_PFAi, kALKBRAFEGFRERBB2ESR1MAP2K1PRKCASLFN11TOP2ATUBB6
Genes (10): ALK, BRAF, EGFR, ERBB2, ESR1, MAP2K1, PRKCA, SLFN11, TOP2A, TUBB6

Column: mmc1.xlsx-composite-Unnamed_4
Caption: a gene name indicates an inhibitor of that gene. For full MOA designation, see **Supplemental Table 1**  Supplemental Table 1Pharmacological versus molecular relationships of directly or causally linked gene-drug pairs
Genes (167): ADA, AKT1, AKT2, AKT3, ALK, AURKA, AXL, BCL2, BRAF, BRCA1, BRCA2, BRD1, BRD2, BRD3, BRD4, BRD7, BRD8, BRD9, BTK, CCNT1, CDK1, CDK10, CDK2, CDK3, CDK4, CDK5, CDK6, CDK7, CDK8, CDK9, CHEK1, CHEK2, CTNNB1, CYP17A1, CYP2D6, DHFR, DNMT1, DNMT3A, DNMT3B, DPYD, EGFR, EPAS1, ERBB2, ESR1, ESR2, F2, F5, FGFR1, FGFR2, FGFR3, FGFR4, FIP1L1, FLT3, FYN, G6PD, GART, HCK, HDAC1, HDAC10, HDAC11, HDAC2, HDAC3, HDAC4, HDAC5, HDAC6, HDAC7, HDAC8, HDAC9, HIF1A, HK2, HLA-B, HLA-DQA1, HLA-DRB1, HRAS, HSP90AA1, HSP90AB1, HSP90B1, IDH1, IDH2, IL12A, IL12B, IL13, IL15, IL17A, IL17B, IL17C, IL18, IL19, IL1A, IL1B, IL2, IL20, IL23A, IL2RA, IL3, IL4, IL5, IL6, IL7, IL9, IMPDH2, KDR, KIT, KLF4, KRAS, LYN, MAP2K1, MAP2K2, MAP2K3, MAP2K4, MAP2K5, MAP2K6, MAP2K7, MDM2, MET, MTF1, MTOR, MYCN, NPM1, NRAS, NUDT15, PARP1, PARP2, PARP3, PARP4, PARP6, PARP8, PDGFRA, PDGFRB, PGR, PHEX, PIK3CA, PIK3CB, PIK3CD, PIK3CG, PML, PPAT, PRKCA, PROM1, PTGS2, RARA, RET, ROS1, RXRA, RXRB, RXRG, SLFN11, SMO, SRC, STAT3, STAT5A, STAT5B, STK3, STK4, TLR7, TOP1, TOP2A, TP53, TPMT, TUBB1, TUBB2A, TUBB4A, TUBB4B, TUBB6, TYMS, UGT1A1, XDH
